Paper: PMC6435665
Gene lists read by software from the paper's tables and supplementary files (Rummagene). Names were converted to human gene symbols, whatever the organism studied; row order is not kept.

Column: 41598_2019_Article_41610.nxml--Feature_ID
Caption: cells surrounding oocytes (granulosa cells) following FSK and IBMX treatment (Supplementary Fig. 1, Table **5**)  Comparison of gene expression pattern following an increase of cAMP levels in granulosa cells with that in previous reportsHK2SLC2A13SLC2A1SLC2A4SLC2A3SLC2A8FSHRPGRSLC2A12SLC2A10NR4A1AKT2TP53PDGFBSLC2A2AREGMAP2K3EGR1HAS2CCKDUSP1ADCYAP1GFPT2STAR
Genes (24): MAP2K3 AREG SLC2A10 SLC2A12 SLC2A2 SLC2A4 HK2 FSHR CCK PDGFB DUSP1 EGR1 SLC2A1 STAR GFPT2 NR4A1 HAS2 TP53 AKT2 SLC2A3 ADCYAP1 SLC2A13 SLC2A8 PGR

Column: 41598_2019_Article_41610.nxml--FeatureID
Genes (5): SLC2A13 SLC2A8 SLC2A2 SLC2A4 SLC2A5
